Paper: PMC8633313 (part 2 of 2)
Source: Rummagene, which extracts columns of genes from supplementary tables. Genes are given as human symbols even where the study used another organism, and not in the table's order.

Column: DataSheet1.xlsx-Table_S5-Table_S5_The_reference_matrix_GES150
Caption: Click here for additional data file
Genes (1791): LIME1, NIBAN3, AFAP1L2, LDLRAD3, SERPING1, TREM1, SGO2, PMAIP1, FAM111A, CAPG, IFNGR1, KBTBD11, KIF14, FHDC1, IGSF6, USP6NL, CDKN2A, SAMD3, KIT, CD55, CLEC4C, FCN1, TENM1, ZNF587B, PAWR, FGFR1, ST6GAL2, F2R, AHSP, CIP2A, COCH, COBL, POMP, SEC61B, SYTL3, DDAH2, EVA1B, TPX2, ARAP2, TFDP1, APP, ORAI2, CENPW, GYPE, KLF10, HYAL2, DDX11, PLAUR, ENC1, RHEX, LYST, SLC15A4, HACD1, CLU, LRRK2, SPAG4, ZNF608, HBEGF, MNDA, ZMYND8, CLIC4, SETBP1, ZNF331, RAB31, COL4A4, DNAAF3, RUNX2, TIPIN, CKAP4, CP, PREX2, OSTC, NCR3, HCK, TSC22D1, CHMP7, LYN, HLA-DQB1, CD34, PDIA4, UROD, TRIM71, BMP6, LPO, MARCKS, QPRT, TTC24, LRP1, AFF2, P4HA2, CTSH, RBM38, HES4, IL17RA, MINPP1, SCN9A, NEB, SIT1, PHACTR1, PPP1R14A, TP53INP2, DYNC2I1, ABCB10, DNMT3B, SLC27A2, CRISPLD1, PTGIR, IGF2R, DSP, ADAM19, RUNX1T1, RNF157, SYNE2, RFESD, PAN3, MEF2C, RGCC, PELI1, SLAMF7, CSF3R, PRAME, CD163, FHL2, SAMD11, UPK3A, AP5B1, CEP78, ERCC1, ANK1, CTDSPL, LRBA, MECOM, SSR4, SCRN1, CCR7, KLRC2, PRDX4, IL3RA, APOC1, TCL1A, TRH, MAP3K8, FGD2, CCL23, CBX2, DIAPH3, CMKLR1, EPHB1, DSTN, TENT5A, CAVIN1, ALS2, VPREB3, CD3E, SMAD7, LGALS2, PIBF1, UHRF1, PLBD1, RAG1, GPR183, DENND5B, C1QTNF4, TNFRSF4, ASAH1, EOMES, MPIG6B, IFIT3, MACROD2, OFD1, TNFAIP3, AQP9, ATP5IF1, HS3ST1, SKA3, KCNQ5, RGS1, CDK1, LRRC25, PHF6, F5, CRIP1, PAX5, NPTX2, SLC31A2, MCTP1, CLEC4A, FTL, HIP1R, DNTT, ACY3, CDC45, SYTL2, WT1, COL19A1, BIRC5, CMAS, CCDC88A, GABARAPL1, NUCB2, GIMAP7, FYN, MCL1, SELL, KLRC4, CLEC4E, PRRT4, PTCH2, LITAF, CFD, MAP7, OSBPL10, NDC80, DLC1, DYRK2, PBX3, ARMC8, HIPK2, LAIR2, S100A12, RAB27B, GDF11, CASP3, ARMH1, CCNA2, ADD2, PRSS57, MSRB3, PLD4, PHGDH, TMEM258, H1-0, ARHGAP11A, TCF7L2, C9orf72, HOXB4, NET1, WDR49, CYB561A3, CD81, GCA, TPSAB1, CCPG1, ST3GAL6, OCIAD2, BIN1, CCNE2, CT45A1, MCEMP1, RASA3, CDV3, LATS2, OPTN, NAV1, LILRB2, PCCB, LAMP5, H3C2, CTSZ, LGALS1, E2F5, TTC38, PRC1, ABLIM1, TUBB, FCGR3A, KLRF1, TCEA3, NEK6, VNN2, ENAH, AREG, SULF2, PBX1, DEPDC1, NREP, GNG2, ME1, ZGRF1, SHOX2, SSBP2, IL2RA, CYBB, JUN, CYP7B1, CADPS2, GABRA4, CYFIP2, MGST1, P2RX5, AP1S2, GBP4, MFHAS1, ADGRG6, ADGRG5, SPCS2, DBI, P2RY13, THEM4, CMBL, SFMBT2, MYBL1, KIF20B, LEF1, TENT5C, BLK, SH2D1B, PLK4, PATJ, FOS, DERL3, EREG, GPR34, SOD2, FGD5, EEIG1, CTSS, MSLN, SEC24D, SIRPG, SNTB1, DDIT3, ZBTB38, ROBO3, DNAJC6, MTURN, BEND4, FANCI, CAVIN2, TCF4, SPX, PLEKHA1, CD300A, IGLL5, OSBPL1A, SERPINF1, CD40LG, MYB, ITM2C, CDT1, POGLUT3, SPOCK2, IFI30, CDK17, FABP5, SH2D2A, APOC2, BMI1, CLIC2, KDM4B, PLEKHA5, DACH1, SVIP, HBD, GCLM, CDCA7L, MYL9, OAT, CEMIP2, OSBP2, FADS2, LMNB1, CXCL2, GRAP2, PIK3R6, SDC1, PLXDC2, GASK1B, USO1, PDIA5, DYNLT5, UGGT2, GNAI1, FBN2, RAB30, SIDT2, LOX, CREM, GPRC5C, MYO1F, CD8B, CSGALNACT2, KCNE5, CD38, BIRC3, NASP, NR6A1, LY96, FADS1, CREB3L2, CENPE, TMEM14C, SERPINE2, HLA-DOB, MZB1, NOSIP, ITGAM, SV2A, CD160, HEMGN, PKD2, MBOAT7, S100A9, DAGLB, BAHCC1, HSPA13, RUNX3, LAT, GP1BB, ERMAP, MATK, AIF1, HMGB3, MTDH, FCGRT, PPM1K, CHEK1, SESN3, GNG7, KDM5B, LIN7A, CDK14, MAL, DTHD1, EGR1, HNMT, SPCS3, JPH1, KLRC1, SLC4A3, ALPK3, GATA3, SMYD3, LRRCC1, GOLGB1, DAPP1, RRBP1, EARS2, TCF3, SSR3, CYTH4, TUBG1, APOL6, TLR6, SLC25A37, CPVL, S100A11, CLEC2L, SMIM1, SERPINB2, SAR1B, GM2A, ISG20, SORD, FOXO1, DLX5, ZFAND5, MRPL57, WIPI1, MXD1, HMMR, PALLD, ZNF438, RUFY1, CXCR6, COL14A1, S1PR1, ALAS2, ADGRA2, UBASH3B, SBDS, HBG2, CSTA, PLK1, SELENOS, SLC2A5, EBPL, ENPP2, PTPN22, CAPRIN2, MICAL3, ZNF683, DNAJB11, KCNA3, GPR65, HLA-DPA1, TGFBI, KLHL23, EMB, NDRG2, HOXA9, SMIM14, ANLN, NR1D2, TROAP, ENHO, SPRY1, FAIM, NUSAP1, DDX3Y, APOBEC3G, RNF213, MEX3B, CLEC7A, MS4A7, TCEAL9, IGFBP2, GIMAP4, ELL2, LXN, UBE2T, CYP1B1, NCF2, TP53INP1, CD70, GRK3, CD59, AQP1, TRABD2A, CDK6, CD2, UNC93B1, HBA1, SOCS2, DPPA4, VCAN, PLEKHG1, PLAAT4, IL2RB, SP140, RABAC1, NFIA, CD1C, SYK, REXO2, JAKMIP1, HYAL3, EMILIN2, CPPED1, PROK2, TYROBP, PTPRE, LAG3, TBC1D8, CD1D, DST, KMO, MRC1, TRAF5, PZP, AKT3, VDR, IRF4, LYL1, FBXO7, TMEM14B, CASP5, ATG2A, CMTM8, ZBTB44, PDIA6, ETS1, ARHGAP22, TRIB2, QSOX1, CMC1, TBC1D9, GINS2, SMAD1, IRS2, PATL2, JCHAIN, CTSG, FILIP1L, EMP1, ATAD2, FKBP4, CREB3L4, SDCBP, ASPM, B4GALT6, CDKN1C, BST1, MBOAT1, CD37, RAB6B, IGLL1, LAMB2, GYPA, ATP8A1, FECH, PPBP, SIPA1L2, ICAM4, NELL2, LGALS9C, HMGN2, AEBP1, SERPINA1, ANXA2, CD300E, HOMER3, RNASE2, CD28, CX3CR1, GBP5, RAP1B, DLGAP5, CD1E, COMMD3, ST3GAL4, FCRL2, MGST3, RRAS2, SLC25A39, SUB1, LPCAT1, PKHD1L1, CR1, SEC62, GARRE1, CDC14A, GZMK, SH3YL1, SNX29, DNAJB9, CSF1R, PKIG, PPIB, ABCD2, SLC4A1, HBG1, CIB2, TMEM59, SELENBP1, SPARC, ORC6, ITK, CLNK, FGL2, TFEB, TNFSF13, CADM1, ATM, ELANE, BRI3BP, CPEB4, DAAM1, MOB3B, ZFP36, TESPA1, TC2N, HPGD, CD93, SELP, SPAG5, RFX8, PRSS23, CHD7, CD86, TMEM25, DEFB1, CPNE5, CCNB1, SPINK2, SELENOP, H1-2, TPST2, BCL11B, DUSP1, PLD1, SERP1, TARP, MSI2, PRTN3, HLA-DRB1, OTULINL, CTNNBL1, SCCPDH, ENG, UMODL1, IL1B, CPD, HBM, CENPS, RBM46, PURG, CALR, FYB1, MAMDC2, HMBS, H1-5, CD72, MKI67, SLC45A3, DYNC2I2, CYBRD1, NKG7, SIX3, IFNG, S1PR5, DNAH14, TKT, VWF, HES6, MS4A1, TRAT1, NEIL3, CD200, MBOAT2, RESF1, TMEM170B, IL1RN, UCK2, TFR2, C1QA, ZAP70, TNIP3, STXBP5, OSM, UBE2J1, PARP8, DOC2A, KLF9, CST7, CPM, FCRL1, CD33, FCRL6, NAMPT, NFKBIZ, SUCNR1, HOXA5, FLT3, CEBPE, CDCP1, H2AC6, ITGAX, MLC1, PLAT, PARPBP, PAXX, CCR6, SGO1, PPP2R2B, CCDC170, FOSL2, GTSF1, SMC2, CNRIP1, WDFY4, BUB1, TENT4B, TOP2B, MRPL33, KLF12, SLC52A3, SRPRB, PIK3IP1, BEX3, CCR2, LAX1, LETM2, TLR2, PRLR, TSPYL2, FCER1A, SAMSN1, CA1, MNS1, TTK, CAMK4, LCK, KLRD1, ANXA5, BMP2K, RAB44, NSD2, HLA-DMB, SEL1L3, MEFV, SCML2, PDLIM5, ACP5, TLE5, IPCEF1, METAP2, LTBP1, LDLRAP1, SPCS1, CDCA5, DAPK1, TPM2, CXXC5, PARVB, CD69, EGFL7, DEPTOR, MS4A3, DAB2, ASRGL1, ALDH1L2, EBF1, CD9, EFCC1, HMGB2, PCDH15, CD82, CALCRL, DUSP6, PHF1, AKAP12, SCAI, C9orf40, CTSB, CYTL1, IER2, STX7, PPP1R16B, HDAC9, CD52, APOL4, STAR, APOBEC3A, ZNF503, LPL, RBPMS2, A2M, PILRA, CD24, SPON2, NRXN2, KIF23, IFNAR1, GLCCI1, SEC11C, BCL6, STAT1, GNLY, TSPO2, TPSB2, AIM2, IQGAP3, OTUD1, PLAAT3, TSPAN13, DPYSL2, ST18, CEP55, ITGA2B, NCF1, NCAPH, CCDC32, SLA2, RNASEH2C, ITGB2, COL5A1, ARHGEF12, HBB, AFF3, FKBP11, TUBA1C, CENPF, VSIG1, VEGFB, FSCN1, CD5, MYCT1, DHRS9, RUVBL1, TNFRSF13C, TIFAB, NUF2, CLEC10A, CPOX, PRDX2, SPATA13, CLEC14A, SLC40A1, RRM2, THSD7A, RBP7, HLA-DMA, DHFR, ADTRP, MAN1A1, DIPK1B, PDK1, CHML, RAMP1, GPR160, NFIL3, KLRG1, SPATS2L, SLAMF6, RHOC, RNF144B, PDE4D, SCML4, SFXN4, CEBPD, PTP4A3, UBE2C, SLC11A1, CEBPB, APLP2, DPY19L2, NLRP3, CLIC3, ARPC5L, HMGN5, TJP1, TBX21, TSHZ2, CRHBP, KLRK1, INKA1, FAM3C, PNOC, P2RY2, TRAK2, PLIN2, PLOD2, LGMN, UBAC1, RAD51AP1, CISH, PIK3CB, SPIB, CENPU, MEIS1, PAG1, FBXW7, SHCBP1, SOX6, HLA-DOA, CES1, SAT1, KYNU, XK, BIVM, SRP14, KIF11, PIP5K1B, BUB1B, HLA-DRB5, MAPKAPK2, TLE1, STIM2, SLFN12L, HIP1, YBX3, SLC39A3, MIMS2, FBXL5, MPO, LRP6, BCAT1, RTN1, EAF2, FCRL5, FSTL1, LSP1, PCOLCE2, NFE2, H4C3, FKBP2, STMN1, CDC42BPA, SLC22A15, ZC3H12A, KLHL14, LRRN3, FCGR2B, HDLBP, MKRN3, TLDC2, SSX2IP, PCED1B, CBLB, CAMK1D, ANGPT1, LGALS3, SELENOM, BATF3, ANKRD18B, ATP2C1, LILRA4, MCUB, SLC18A2, SCUBE1, CSF2RA, PTPRCAP, SHTN1, INPP4B, CCDC171, THEMIS, ETV3, CKS2, NR4A3, RGS2, CCR5, SDF2L1, PTTG1, VLDLR, BHLHE41, ICOS, ITM2A, STON2, GIMAP1, LBH, DUSP5, SKAP1, IRAK3, PYHIN1, VMP1, CACNA2D3, GRN, JAK2, IL31RA, ADA, FCMR, AMOTL1, RELT, AZU1, CFI, FUT4, HBQ1, PECAM1, TXNDC11, DZIP1, PCDH9, PALM2AKAP2, ZDBF2, TAMALIN, ELOVL6, SLC25A21, CRTAM, TRADD, GGH, NKX2-1, TPD52, CCDC175, HELLS, CLC, NPW, FLT3LG, ARHGAP26, CCND1, AOAH, TRIM10, TYMS, HLA-DQA2, OGFRL1, TASL, TNS1, FNDC3B, NCAPD3, SPIN4, BLNK, PPP2R5C, POLQ, HAVCR2, TNFRSF21, AHR, EPB41L2, XIRP2, PITPNC1, ADAP2, PAFAH1B2, LY86, LY9, GATM, DMXL2, LILRB4, EPS8, SCARF1, RETREG1, ADA2, FAM177B, SCIMP, CHRDL1, HLA-DRA, TUBB1, MTMR11, KIAA0040, GATA1, C1orf54, ATP5MG, LRRC70, MYC, GNG11, ARL4A, ATP8B4, LILRB1, HMGB1, SH2B3, CPED1, CD180, KIF17, DGKA, TYMP, COL4A3, SLC48A1, NR4A1, CD8A, TIMELESS, OAF, PDE3B, SIGLEC6, SPNS3, MEI1, PCNA, CD247, S100A8, HLA-DQA1, NUCKS1, EIF4A3, HAUS3, RASSF4, CD302, GLIPR2, STRBP, NPC2, RNASE6, ERLEC1, CST3, CD48, TM7SF3, APMAP, PIR, PTGS1, COL1A1, HOXA10, SEL1L, MED12L, IMPDH2, SYNE1, CD79A, ATG3, SWAP70, GNS, LMNA, TNIK, DNAJC9, GPM6B, COTL1, TBC1D4, HIVEP2, CYRIA, CDKN3, MCOLN2, SRPK2, PPM1J, NRG1, MGAT4A, FHL1, CEP70, EPOR, FTH1, SLC9A7, AKNA, RAPGEF1, CIITA, ZNF860, STAT4, GOLGA8M, ERLIN1, NXPE4, CMSS1, ITPRIPL2, MPL, LILRA1, SMIM24, PRR11, SCD, HVCN1, ARHGAP24, TFDP2, C1QC, CA2, FCAR, MBP, SIRPB1, SAPCD2, TCF19, MS4A2, AKAP19, PCLAF, NR4A2, RAB32, KLRC3, GTSE1, QTMAN, PRKAB2, GPRIN3, SCHIP1, LYZ, H2AX, CLEC17A, LAPTM4B, PARP15, MS4A4E, ANXA1, F13A1, JOSD1, MEX3A, CD14, PROM1, TSPAN7, KIF4A, TCF7, GFI1, TAL1, ITGB7, TUBA4A, FCRLA, NCAPG2, IFITM1, TNFSF13B, IRF8, S100Z, HBE1, ROBO1, RUBCNL, HERPUD1, MND1, SPATS2, DTD1, TNFRSF1B, STK17A, HBA2, PKIB, SAP30, SPAG6, RALGPS2, RGS9, CDC27, EVL, SIGLEC14, STAP1, CXCL16, P2RY1, CD36, BTLA, NFKBIA, CD207, C12orf75, PON2, FAM13A, BANK1, AVP, AGAP1, TNFRSF13B, ESAM, RASGRP1, CTSD, CUX2, FKBP5, CEP57, B3GAT1, MAPKBP1, DNAJC12, XCL2, MYOF, TSPOAP1, GLRX5, CD101, CKS1B, BOLA3, NARF, TNFAIP2, MYL4, ITGB3, CD79B, RHD, BCL11A, IKZF2, FGD3, CRELD2, FIGN, ACSL1, PALM, TDRD7, GYPC, TRAM2, SOX12, GCSAML, AQP3, HHEX, KIF21A, CLEC5A, TUBA1B, FAM178B, ST6GAL1, ABHD17A, PDK4, CCNB2, DSG2, ASAP2, PSAP, IGSF10, LOXL3, BACH2, RXFP2, MSR1, MRE11, DCANP1, CNTLN, CPXM1, NEXN, HJURP, CERS6, PDZD8, CREB5, PLPP5, OXNAD1, VANGL1, MZT1, MPC2, TIGIT, RGS18, NUDT4, ARL4C, SLC22A16, MANF, GPX1, SLC2A9, MARCKSL1, EPB42, NPR3, SNCA, GPCPD1, HTR1F, LILRB3, GZMA, TOP2A, LMAN1, TM4SF1, SLC35F2, MAP1A, LILRA5, CPA3, LACTB, PADI4, LMO4, BTN3A1, POU2F2, REXO5, IKZF3, SLC2A1, TNNI2, PLPPR3, UGCG, CLSPN, DBF4, TIMP3, TFEC, AGPAT2, DUT, ABCC4, SPPL2B, HPGDS, COL24A1, VPREB1, RETN, DOCK1, TRIB1, SLC4A4, MYCN, BRCA2, GDA, GSN, IL13RA1, PIWIL4, RASD1, RBPMS, TIAM1, RTKN2, SYNGR1, C5AR1, H2BC21, RIMKLB, RASSF6, CALN1, PLEK, HLA-DPB1, ADCY6, NETO1, TRPC6, SERPINB8, GIMAP5, AK2, RORA, SCN3A, PTPN4, FGD4, USP28, C1orf21, C1orf162, SLC17A9, MYO5C, SRGAP2, ZNRF1, FGFBP2, PRKCH, IL33R, ARL6IP6, SMIM3, PIK3R1, FGR, CD3D, PF4, KNL1, PIEZO2, KLF1, NEFL, HRK, KIF18A, BASP1, KCNK6, STK32B, ITGAL, MYL6B, POU2AF1, FCRL3, KEL, SLFN5, CBX5, HLF, KRT18, SCAMP5, STRADB, BLVRB, FAM111B, PRDM1, DNAJC1, TRAM1, PROS1, TTN, MPEG1, CCDC50, MS4A14, EPDR1, BRIP1, CENPN, PAK1, STAM, ACSM3, PRKG2, TLR7, TFRC, HRH2, H3C8, PENK, MS4A6A, EZR, HAL, TLCD4, DDAH1, SNX10, SERPINB10, TEC, SIGLEC10, LST1, RNF125, CDKN2C, HMHB1, MYO1E, RCAN3, SDK2, HSPA5, TMEM154, PDE4B, CSF2RB, MNMIP1, KIAA1586, NLRC3, IL1R2, IL6ST, NME4, UCHL1, RXRA, MS4A4A, RAPGEF2, SLC2A6, TXK, IL5RA, AMMECR1, ARHGAP6, FNBP1L, TXNDC5, CASP1, SLC8A1, CCR1, SPTB, GFI1B, LSAMP, PIK3CG, CD109, CCDC144A, HSP90B1, VSIR, HYOU1, LIMS1, SPNS2, MTSS1, SCT, JAK3, LEPROTL1, GAS6, SAMHD1, NAIP, LTA4H, LTB, IL32, H2AZ1, DDX24, PLD3, BGLAP, PDLIM1, TLR4, ARHGEF3, SNN, SCPEP1, PRSS21, MACC1, ARID5B, NTNG2, H2AZ2, FBXO5, HLA-DQB2, UQCRQ, FRMD3, GPAT3, TBC1D10C, POU4F1, GYPB, IL4R, CAV1, MN1, ZNF711, SELENOK, GPR15, P2RY10, PHACTR3, CD6, RNASE3, GAS7, MYH10, S100B, CD22, MLLT6, IFIT2, ATF7IP2, TPM1, SPTA1, SPOCK3, CTNNAL1, TTC39C, IL18, FARSA, IGF1, ALDH1A1, GBP1, KCNC3, SLC24A4, GUCY1A1, NUGGC, P2RY14, TXNDC15, ALDH2, EML4, KCTD12, CBFA2T3, PTAFR, SOX5, ARRB2, PPP3CC, KIFAP3, PXN, XBP1, ZFR, MCM2, MDK, ZNF101, SRGN, DNAJB1, MME, XCL1, CKAP2L, PARM1, CD74, SMC4, GPR82, CTSW, RAB7B, CXCL8, RNF19A, PLCB4, PEA15, MGLL, DPP4, CDCA2, CENPV, TPPP3, CCL5, SHANK3, MID1IP1, GALNT14, FCER1G, KIF15, MYDGF, CCDC34, SLC44A1, MEST, PRKAR2B, FPR1, IL18RAP, FEZ1, NFATC2, GP9, CPNE7, HOPX, SPTBN1, JAML, EFHD2, MAF, SH2D1A, HMOX1, MS4A10, DNAJC3, TPSD1, BAALC, AKR1C3, ATP1B1, HK3, TFPI, ADAM28, VNN1, GATA2, CGRRF1, RAB29, S100A6, ZNF789, EPB41L3, RNF130, RHAG, SMPD3, ITPKA, CRACD, CAT, QRSL1, HGF, PTGFR, CD7, KLF4, KLRB1, SPON1, NEGR1, USP1, MED10, H2AC14, ALOX5, ATG4C, GPR171, ABCB4, GCSH, NCAPG, CLEC12A, CLEC11A, HIF1A, ATP8B2, NCOA3, CACNA2D4, MPG, PRF1, ALAD, GZMH, RHOH, DNASE1L3, COBLL1, LILRA6, ABCA5, DNAJA4, CDH1, METRNL, CLCN5, TIMP1, NRIP1, NCAM1, TEX30, MMP7, TSPAN17, TNRC6C, DMTN, PACSIN1, ZNF521, BPI, SPDL1, NEURL1B, B2M, SLPI, FBP1, RHCE, CD8B2, HAGHL, GZMB, HLTF, ANKRD28, MMRN1, PLAU, SLC36A4, SERINC5, SOX4, DENND2D, PSTPIP2, GAPT, BHLHE40, SLC25A1, ADGRG1, CFP, CARD16, ZBP1, AIF1L, TLR10, KCNH2, LDLRAD2, NAA38, CDH26, TNFRSF25, REEP5, CD27, LYAR, CYLD, TGFBR3, ARPP21, RUBCN, TNFSF10, IL7R, BCL7A, FAM171B, FCER2, RECK, BCL2A1, SLC6A8, N4BP2, CD3G, PTPRS, P4HB, FCGR2A, TNFRSF17, CCDC66, CD300LF, C3orf80, PIM2, PAICS, CDCA7, RIPOR3, RBL2, S100A10, CENPH, PTPN12, THBS1, PTGDR, JUP, ERG, RAG2, FPR2, RPN2, CCSER2, MAFB, PPFIBP1, MIA3, CD19, ESCO2, GNA15, SNRNP25, GUCY1B1, MEGF9, TNFRSF18, IRF7, SLCO5A1, CD68, BCL2, GK5, CCDC141, ZNF726, DDIT4, C19orf38, DUSP2
